Paper: PMC7648733
Source: Rummagene, which extracts columns of genes from supplementary tables. Genes are given as human symbols even where the study used another organism, and not in the table's order.

Column: v1.xml-Table_3-FECD
Genes (18): AGBL1, SLC4A11, PITX2, KCNJ13, LIG3, TSPOAP1, FASLG, CLU, PTPRG, XRCC1, TGFBI, NEIL1, KANK4, COL8A2, DMPK, LAMC1, FEN1, RAD51
